Paper: PMC9904289
Source: Rummagene, which extracts columns of genes from supplementary tables. Genes are given as human symbols even where the study used another organism, and not in the table's order.

Column: pr2c00651_si_002.xlsx-Sheet1-PreyGene
Caption: pr2c00651_si_002.xlsx
Genes (332): EXOSC8 CYB5R3 POGLUT2 CIT TM2D3 IL17RA PMPCA TLE5 COMT INHBE PIGS BAG5 RAE1 MTCH1 RALA EIF4H SCAP CUL2 SPART DNAJC19 GNB1 NGDN TIMM29 BCKDK GRPEL1 PPT1 CSDE1 NUP54 DPH5 EXOSC3 CEP135 PTBP2 CSNK2A2 PLOD2 EXOSC5 GGH SLC30A7 TLE3 ERP44 NUP62 ABCC1 TAPT1 RPL36 AKAP8L THTPA MAP7D1 COQ8B NUP210 CLIP4 MPHOSPH10 RHOA ERC1 CENPF STC2 PLEKHA5 PMPCB SELENOS EMC1 TOMM70 AP2A2 ACSL3 RTN4 FKBP10 GTF2F2 ADAM9 NINL DCAF7 SCARB1 AKAP8 VPS11 MOV10 QSOX2 ZYG11B NIN GLA FASTKD5 ATE1 CISD3 AGPS ZDHHC5 ALG11 TMEM97 ANO6 LARP7 TARS2 POFUT1 STOM SMOC1 HS2ST1 NPTX1 PKP2 PVR TUBGCP3 DPY19L1 ECSIT RRP9 CNTRL EDEM3 USP54 INTS4 YIF1A NHERF1 HDAC2 MARK1 TIMM10B PDE4DIP IDE MARK3 DNMT1 POGLUT3 NLRX1 F2RL1 MRPS27 PRIM2 TYSND1 CEP43 BRD2 USP13 BZW2 GFER AP2M1 TBCA SLC25A21 DCTPP1 NSD2 NUP88 SRP19 ITGB1 ARF6 FAM162A AATF G3BP1 FBN1 CSNK2B PRRC2B NDUFB9 CHMP2A SLC30A9 RAB7A FBLN5 BRD4 ETFA FYCO1 ZC3H7A PLD3 LARP1 ERGIC1 RAB5C SCCPDH UBAP2L POLA1 PABPC4 REEP6 ACAD9 GOLGA7 NDUFAF2 SDF2 RDX MOGS MRPS2 UBXN8 NDFIP2 DCAKD RAP1GDS1 NPC2 WFS1 FBXL12 EXOSC2 GCC2 FOXRED2 FKBP7 PRIM1 DDX10 SRP72 NUP214 BCS1L PDZD11 OS9 UBAP2 RAB8A MIPOL1 GOLGA3 MRPS5 SLC30A6 SLU7 HYOU1 JAKMIP1 NEK9 PLAT NUP58 GPX1 ELOB LOX WASHC4 RNF41 MFGE8 PCSK6 TOR1AIP1 MARK2 VPS39 GPAA1 TIMM10 ATP6AP1 GRIPAP1 SEPSECS PLEKHF2 ZNF503 CHPF2 PABPC1 AAR2 CEP350 FBN2 NUP98 RETREG3 TMEM39B TRIM59 SBNO1 GOLGA2 G3BP2 ERO1B RAB10 GCC1 ZNF318 AP3B1 ZC3H18 HECTD1 SLC44A2 CHPF GNG5 ATP13A3 HOOK1 PRKACA CCDC86 SRP54 MTARC1 GIGYF2 TCF12 REEP5 COLGALT1 TBK1 ATP1B1 ARL6IP6 RAB2A RBM28 ALG5 MIB1 UPF1 NGLY1 TUBGCP2 NUTF2 HMOX1 TLE1 MEPCE CEP112 PSMD8 GDF15 EIF4E2 NARS2 AASS GOLGB1 ALG8 ELOC TOR1A RBM41 COL6A1 TIMM9 PCNT MRPS25 ATP6V1A RAB14 MDN1 POLA2 SAAL1 TIMM8B PRKAR2A LMAN2 POR PPIL3 RAB18 MAT2B CLCC1 C1orf50 HSBP1 UGGT2 NEU1 STOML2 RBX1 CYB5B NOL10 CDK5RAP2 GHITM FKBP15 CWC27 NDUFAF1 ATP5MG LARP4B HEATR3 HS6ST2 TBKBP1 TMED5 CEP250 GGCX MYCBP2 AKAP9 RIPK1 SNIP1 TRMT1 ADAMTS1 NAT14 ERMP1 FAR2 SIGMAR1 SIL1 SLC27A2 DNAJC11 IMPDH2 PIGO RAB1A PUSL1 SUN2 ERLEC1 ACADM TSLIG3A PITRM1 DDX21 PRKAR2B CRTC3 CEP68 GORASP1 FAM8A1 PTGES2 SIRT5
